Paper: PMC11385084 (part 2 of 2)
Source: Rummagene, which extracts columns of genes from supplementary tables. Genes are given as human symbols even where the study used another organism, and not in the table's order.

Column: jciinsight-9-180198-s201.xlsx-Sec_MomvCtrl_markers-Unnamed_0; jciinsight-9-180198-s201.xlsx-Sec_MomvCtrl_markers-Unnamed_7; jciinsight-9-180198-s202.xlsx-Sec_MomvCtrl_markers-Unnamed_0; jciinsight-9-180198-s202.xlsx-Sec_MomvCtrl_markers-Unnamed_7
Genes (471): TRIP12, DYNC1H1, UGT2A1, NFIB, ARHGAP5, RPS26, TSPO, SLC16A3, DDX3Y, DUSP23, BHLHE40, PGM2L1, GPX2, RAB9A, SLC5A3, VPS13C, SERPINB2, JPT1, MRTFB, CYP26A1, CXCL2, CKB, S100A9, IDO1, LAPTM4A, KIF2A, CTSC, CTSH, MT-ND5, RPL22L1, TF, SKIL, P4HB, TMEM45A, CLTC, KRT15, TMEM265, MT-ND3, KMT2E, GSTA1, EEF1A1, MED24, ANKLE2, MALL, AGR2, IVL, BPIFB4, PHLDA2, TCIM, GSN, ADIRF, IQGAP2, PTMS, HSD17B2, ZNF91, MARCKSL1, BPIFA1, SRD5A3, ABRACL, CD46, PIP, C3, PNISR, MUC1, PPP1R15A, PRP4K, MMP1, PAK2, NDUFS5, PTPN3, ALDH3A2, TIMP1, FGFR3, RAB25, STEAP4, TMEM106B, ETS2, CDKN2A, IL6ST, TPM2, RAMP1, SLURP2, HNRNPU, TRIM16, DYNLL1, ANXA3, TACSTD2, PPIA, MTUS1, LXN, AGL, SVOPL, TMPRSS4, LGALS3BP, PIGR, UBB, SLC6A14, NUCLEOLIN, ARPC3, IFI27, SPINK5, ST6GAL1, TGM2, PDZK1IP1, SLTM, ALDH3A1, RPS9, HLA-F, CRABP2, ARID5B, APOL1, HP1BP3, WWTR1, ESCO1, HLA-DQB1, AKR1C1, CLDN1, ANKRD50, NFKBIA, FTH1, EPB41L1, KIAA1217, PPIB, ANKRD11, ERO1A, IL1A, CCL20, FXYD3, MT-ND4L, DUSP5, TMSB10, HOMER3, GCLC, SERPINE2, CFB, ANKRD12, AKAP9, ANTXR1, HLA-DRB5, TMEM165, H1-4, SCD, JUNB, LIMA1, DUSP1, PADI1, SH3YL1, CHD2, USP9Y, CLIC3, FMO2, SPEN, HS3ST1, MEIS2, HNRNPA3, CDC42EP5, SLC38A2, RTN3, PCM1, TSPAN8, BCAS1, BCL6, AHI1, SGK1, PLAAT4, SPRR2A, PSCA, GRN, EHF, SLC25A6, IVNS1ABP, VPS13D, TNC, DSP, DDIT4, ACAP2, MUC5B, NFKBIZ, DDX24, HECTD1, PI3, SERINC2, PAPSS2, SAT1, SAA1, SELENOM, MRPS6, LIF, CHD4, GSPT1, AKR1C2, HLA-DRA, SLC4A7, GOLGA4, ABLIM1, EPAS1, RARRES1, STT3B, RPN2, IGFBP5, HSPA1B, CLIP1, KLHL24, TXNRD1, WNK1, SPAG9, ITGA2, FAM3D, ARHGAP21, FAM107B, NUPR1, TMEM59, SERPINA3, ZFP36, CX3CL1, VMP1, UBD, TPR, UPK1B, RAC1, ICAM1, SLPI, BCLAF1, CDC42BPB, G3BP2, ANKRD36C, SIX1, CD74, NEURL3, EIF4G3, KRT13, ARFGEF1, ATRX, MT1X, CCDC6, S100A4, MT2A, S100P, FOXN3, IFI16, AKR1C3, SDC4, PSAP, PDLIM1, UCP2, ASH1L, KLF6, HLA-C, ZNF292, CXCL3, RCN2, SON, QSOX1, ALCAM, MSMB, HLA-B, CCDC80, EIF3A, STATH, PON2, AGRN, CLDN7, TNFRSF21, PHACTR2, TNFRSF6B, BPTF, CSTA, DOC2B, EIF1AY, ISYNA1, SCGB1A1, B2M, VSIG2, ENAH, NUFIP2, LRRC61, ADRB2, MYL12B, NFE2L2, LY6D, AHNAK, NIPBL, PRSS22, SHISA2, TKT, C19orf33, GOLGB1, PALLD, PRKAA2, NQO1, COMT, CPLANE1, VMO1, CLIC1, PKN2, CREBRF, S100A13, AQP3, SAA2, NDRG2, ALOX15, HES4, DHRS9, KTN1, HSPB1, DNAJC2, NRIP1, CLDN4, SYNE2, FMO3, NFIA, ATP1B3, NRARP, NFAT5, SLC75A1, RPS4X, SELENOP, MAN1A1, ERBIN, INSIG1, ARL4D, AQP5, SLK, CXCL8, CEACAM7, GAPDH, ITGB6, MYL12A, MT-CO1, ZNF326, LDHA, TSPAN3, SPPL2A, IL32, CXCL1, CARMIL1, SPIRE1, SLC27A2, RNF152, PRRC2C, NRDC, CAPN13, BIRC3, PODXL, HIPK3, SLC26A4, RPL12, ARHGAP18, ARHGEF12, ACTB, SERPINB3, MACF1, AFF4, BLTP1, IGFBP3, RB1CC1, ZG16B, IFNGR1, APP, MYOF, STAT3, MMP10, KMT2A, HLA-A, IL1B, IRAK3, CEP350, LCN2, SPRR3, ASRGL1, ARHGDIB, NCOA4, SRRM2, RPS4Y1, SPRR1B, CASP4, KIF21A, SMG1, DDX6, GPRC5A, CCND2, ARRDC3, PPDPF, KMT2C, CXCL17, CSF3, CYBA, ACIN1, LRRN1, EDN1, LPP, IL1RN, PGCKA1, SPON2, TPM4, NTS, SETD2, FABP5, TCN1, TPD52L1, PPA1, AHNAK2, GBP3, RPS23, FSTL1, SQSTM1, SMARCA5, SLC16A7, SDC1, ATP1B1, SEC61G, PTBP3, BOD1L1, TJP1, UBR5, ANK3, FCGRT, NBEA, PHF3, SORL1, AHCYL1, HIF1A, CFD, RPL3, MARCKS, USP34, CITED4, UPK3BL1, PLAU, FN1, PRDX1, DHRS3, MFSD1, CRYM, S100A14, PAFAH1B1, FGFBP1, CD47, ISG15, COXFA4L3, EGFR, SF3B1, ADM, TNFAIP3, KRT19, SLC6A6, S100A8, CTSB, ETHE1, ADAM28, MT-ND6, ABCC4, RNF19A, PMEPA1, CSTB, BAZ2B, ZNHIT6, BID, CHL1, DEFB4A, PLAAT3, SCAF11, SRRM1, CXCL5, CXCL6, ADH1C, TMEM213, S100A6, RPL28, PRKAR2B, SLC40A1

Column: jciinsight-9-180198-s201.xlsx-Cil_PCDvMom_markers-Unnamed_0; jciinsight-9-180198-s201.xlsx-Cil_PCDvMom_markers-Unnamed_7; jciinsight-9-180198-s202.xlsx-Cil_PCDvMom_markers-Unnamed_0; jciinsight-9-180198-s202.xlsx-Cil_PCDvMom_markers-Unnamed_7
Genes (277): SLC2A1, MRTFB, TNFRSF18, EEF2, SERPINB4, PRDX2, SLC26A2, CAV2, GRN, NFAT5, GPNMB, S100A8, TMSB4X, EIF1AY, SERPINA3, AKR1C1, GNG10, ADM, NMB, ALOX15, HNRNPU, RND3, BPIFA1, FHL2, ZG16B, TFPI2, NOP10, NBEA, PRSS22, ZMAT3, STIM2, ABRACL, OCIAD2, FYB1, KRT23, EDN1, CTSA, LAMB3, ALDH3A1, RPS27L, MUC5AC, SDC4, TMEM45A, S100A10, REXO2, TMEM213, MMP10, MT-ND5, MYL6, MIF, DDX3Y, ATP6V0B, CIB1, BAX, TF, ERO1A, HLA-DRB5, STS, CXCL6, FABP5, CRIP1, ADH1C, COXFA4L3, F3, HEY1, WNT4, ZFP36, WFDC2, CD24, CCL20, DDIT4, VPS13C, PTMS, KRT17, SLURP2, RTN3, ATP6V0E1, MACC1, SRD5A3, RPL34, NDUFS5, TNFAIP3, CSTA, CDC42EP3, TNFRSF12A, C6orf132, H2AC6, TPM2, PDZK1IP1, SAA2, TNFSF10, TM4SF1, SUB1, MYL12B, IGFBP3, H3-3B, SRI, LY6D, LYPD2, GDF15, FMO3, ALDH1A1, PTPRZ1, PHLDA2, TSHZ2, GBP3, ANXA3, CLU, MARCKSL1, AQP3, CDKN1A, RAB32, RPS8, GPRC5A, CXCL2, LCN2, GSN, RAB11FIP1, RBM25, IFI27, CYP4B1, ADAM28, MUC20, SOD2, TRIM16, ELF5, BST2, ERMN, FGFBP1, UGT2A1, AKR1C2, MMP7, TACSTD2, NFIA, LAPTM4A, CCND1, IER3, KRT13, VWA5A, TMC5, ATP12A, HLA-A, RBP1, PSCA, RPS18, PDLIM1, PRKAR2B, SPRR3, USP9Y, CSTB, SERINC2, BPGM, RHOBTB3, ARL4A, JPT1, TINAGL1, CITED4, RPS4X, ADH7, ICAM1, MT-ND6, CAPS, SPRR1B, SOX2, PLEKHA5, DYNLT1, FSTL1, CD47, DSG2, LITAF, DYNLL1, UPK3BL1, ISG15, RPS4Y1, CLIC3, MT-ND4L, SYNE2, GOLGB1, IDO1, PIP, GSTA1, SOX4, AQP5, SEC61G, CEACAM6, DEFB1, SPATS2L, KRT15, APOL1, HES4, ATP1B3, IL1RN, FBLN1, TUBB, IVL, TFF3, NFKBIA, ANKRD1, RAB9A, CRABP2, CLDN7, RIMS1, ANXA4, PMEPA1, CFB, SERPINB2, CXCL1, TRAM1, CST6, TMEM59, SLK, NTN4, NUCLEOLIN, S100A9, CARD16, MYL12A, SPRR2A, LIF, IFNGR1, PTGFR, SLC75A1, B2M, SFN, ACTB, PI3, SORD, IL1B, RARRES1, IFI27L2, DHRS9, SOX9, CTSC, TMSB10, PLEKHS1, GK5, PHPT1, GNG5, CDKN2B, BPIFB1, PLAU, CXCL8, CHP2, MARCKS, ARLN, TMEM265, CXCL3, SELENOM, RARRES2, IRF1, STOM, POR, FTH1, S100A11, TIMP2, ITGB8, CD59, IL32, TAX1BP3, ALDH1A3, CDKN2A, HLA-DQB1, LGALS3BP, ADAM9, SERPINB3, VMO1, DSP, PLK2, HLA-B, HLA-F, TPM1, EIF6, IL1A, PCSK1N, DHRS3, SORBS2, RNASEK, JUND

Column: jciinsight-9-180198-s201.xlsx-Bas_PCDvMom_markers-Unnamed_0; jciinsight-9-180198-s201.xlsx-Bas_PCDvMom_markers-Unnamed_7; jciinsight-9-180198-s202.xlsx-Bas_PCDvMom_markers-Unnamed_0; jciinsight-9-180198-s202.xlsx-Bas_PCDvMom_markers-Unnamed_7
Genes (228): MT1E, DSC2, AREG, FTH1, RPS27L, MT-ND4L, H1-4, CD74, ALDH3A1, TNFSF10, ARLN, AKAP9, TPPP3, EIF6, TMEM59, FGFBP1, CST6, ATP6V0E1, MIF, CPA4, CYP1B1, IGFBP5, PSCA, MMP9, MGST3, MARCKSL1, VMP1, SOX2, CBR1, LAMC2, IGFL1, APOE, ANXA10, SLPI, SPOCK1, AHNAK2, SVOPL, MT1X, HNRNPU, HLA-DRB1, DHRS3, LGALS7B, CIMIP1, REXO2, BPIFA1, EZR, DDX3Y, SELENOP, IFI27, TXNDC17, DYNLT1, GSTA1, PGAM1, ALDH1A1, TIMP1, LAMA3, SFN, CD99, PTGS2, FABP5, CAPS, IGFBP3, POLR2J3, SERPINB3, CLCA4, CLU, LCN2, CYP26A1, TNC, GDF15, NOP10, ABRACL, NUCLEOLIN, LYPD2, COL3A1, TXN, PHPT1, C3, PDLIM1, DST, UPP1, ADIRF, RPS26, HLA-B, GJB2, CYP4B1, MT-ND6, CLIC3, ABCA13, SCPEP1, PALLD, EGR1, PCM1, HAS3, MT-ND5, MYL12B, RNF19A, CDC42EP3, KRT6B, TM7SF3, FXYD3, HLA-DRA, ITGAV, FHL2, TGM2, MMP7, KRT7, IK, NFIA, HIF1A, LGALS7, IGFBP6, CHD4, HLA-DQB1, CRIP1, WNT4, COMP, MSMB, SEMA3C, JPT1, FTL, S100A8, RPS4Y1, AHNAK, DUSP2, S100A9, ACKR3, PRKDC, MYOF, CCND2, CAV1, SERPINF1, STATH, TCF4, CUX1, GALNT1, UPK3BL1, GUK1, AHR, MAP4, BST2, CST3, PHLDA1, IL32, SRI, DDIT4, OCIAD2, B2M, CLCA2, DDX17, IGFBP7, S100A10, SERINC2, RBP1, LY6D, LGR4, SF3B1, DSP, KRT15, SYNE2, ATP12A, ALCAM, RPS4X, ADAM28, TINAGL1, CSTB, TNFRSF12A, JUN, COXFA4L3, FOSB, GOLGB1, MDK, USP9Y, EHF, DBI, DAPL1, EIF1AY, TM4SF1, HSP90B1, CFH, FMO3, SERPINA3, GRN, TMSB4X, HSPA5, FN1, SH3BGRL3, MAFB, RSPH1, PHLDA2, RARRES1, LXN, SPRR2D, MYH14, NFAT5, SPRR1B, RRBP1, DYNLL1, SPRR2A, SPECC1, BAX, PPDPF, SLK, SLURP2, SELENOM, GPRC5A, TMSB10, VPS13C, ID1, CLEC2B, TPM1, HLA-A, SERPINB13, KRT13, TPM2, BAZ2B, LGALS1, FOS, IER2, SPMIP6, ENAH, ITGA2, FYB1, CRABP2, CDKN2A, COL17A1, PTBP3, SESN3

Column: jciinsight-9-180198-s201.xlsx-Sec_PCDvMom_markers-Unnamed_0; jciinsight-9-180198-s201.xlsx-Sec_PCDvMom_markers-Unnamed_7; jciinsight-9-180198-s202.xlsx-Sec_PCDvMom_markers-Unnamed_0; jciinsight-9-180198-s202.xlsx-Sec_PCDvMom_markers-Unnamed_7
Genes (515): SLPI, ERICH5, RPL22, OCIAD2, DNAH7, MT-ND4L, PCM1, DNAJA4, CCDC170, UTRN, DHX40, ZFAND5, RNASEK, NME2, MGST1, ADIRF, NFAT5, FHL2, SF3B1, GRN, HLA-DRA, TSHZ2, RPS24, CAST, CCDC125, CSTB, CFAP44, LGALS3, LRRIQ1, NDUFV2, DSP, JUN, DNAI7, TIMP1, N4BP2L2, GPRC5A, RPL28, TMEM212, ATOSA, BAZ2B, S100A9, CLIP1, RPL8, BBOF1, RPS28, S100A16, RPL10, CFAP251, UQCRB, SPRR1B, IFT38, LYPD2, ST13, RPL5, SCGB1A1, ENKUR, ALOX15, RPS14, MAP1A, MDK, DGKH, RPS4Y1, CCL20, VMP1, UBA52, CXCL8, HS3ST1, SANBR, AHNAK, TMEM190, RPL24, NUCLEOLIN, DNAH9, COX7A2, RPL26, LIAT1, GCLC, RPGRIP1L, AKAP9, PIGR, CDC42, BCAS1, TAX1BP1, CTSC, CSTA, RP1, DRC1, B3GNT5, RPS16, SMIM22, CCN2, SLURP2, ANXA1, SEC61G, COXFA4, CEACAM6, GTF2I, RPLP1, NSUN7, ABCA12, RFX3, ADSS2, NEK5, CDKN2A, DDX17, HLA-DQB1, CDKL1, CTSS, RPL7A, SPATA18, RPL17, CAPS2, RPL18A, CFAP54, RNF7, RPL9, RPL23A, HES4, RAB11FIP1, ALDH3A2, HMGN2, LAMTOR5, OST4, ATP6V1F, ITGA2, EGR1, TPM2, PARP4, BAX, ALDH3B1, ZBBX, PSMA7, SYNE1, SRGAP3, RPS18, POMP, HLA-DRB1, USP9Y, CYBA, CFAP91, FILIP1, F3, SEC61B, CLIC3, ABCA13, BBLN, BASP1, CXCL6, TRAK1, SNTN, RPLP2, CLMN, CD47, TMEM265, CHD4, DYNC2I1, SAMD15, HSPA4, SAA2, PI3, CHST9, RPL32, MIF, TPR, GOLGB1, CCDC39, KRT7, NDUFS5, LCN2, DDX5, CRACDL, S100A11, ADH7, MSMB, MACF1, CCDC30, DDX3Y, KTN1, PTBP3, RPS3, RPS27A, SERPINA3, NDUFB11, MT1X, RPS15A, TIMM10, RPS23, RPS27L, TMSB10, SPTBN1, RARRES1, PHF3, RPS12, RCAN3, TEX9, MARCKSL1, CFB, TEX26, SPEF2, PRDX2, CFDP1, RANBP2, DDX6, WFDC2, CRIP1, UPK3BL1, SYNE2, SAT1, RPS3A, S100A14, CTNNB1, SETD2, FAM216B, CETN2, DNAH10, ENPP4, ODAD2, TMEM238, ODF2L, NACA, NFIA, S100A4, RPS9, SELENOM, ZG16B, SCPEP1, DNAI4, TRMT9B, C20orf96, IFT88, DNAH12, NUDC, SPRR3, HYDIN, TSGA10, TMSB4X, CXCL5, ENAH, DSTN, PLAU, B2M, KIF27, BST2, CFAP263, ARMC3, SPMIP6, HSPH1, AZIN1, LRP11, GCC2, HECTD1, NIN, ATP6V0E1, JPT1, TSPO, MAPK10, TNRC6B, KIAA2012, CPLANE1, CCDC180, GNG5, H2AZ1, RSPH1, GSN, RIPOR2, SRD5A3, HLA-C, CCNL1, NEK11, CFAP45, CFAP221, DNAAF1, RPS20, RPL39, IFT54, POLR2J3, PPIL6, GSTA1, SPON2, GSTA2, NFKBIA, DTHD1, PRSS12, RPS19, VWA3B, KRTCAP2, ATP6V1G1, PNRC1, RPL14, DCDC1, NDUFB4, DRC3, LMO7, NEK1, NEK10, CFAP70, S100A2, CFAP43, MACC1, MT-ND6, MT2A, CST3, CEACAM5, NIPBL, PBX1, MAP3K19, EPPIN, DNAH11, ID1, CC2D2A, RPS5, ZFYVE16, EEF1D, CFAP53, CDC14A, ALDH3A1, CAPS, CCDC80, MYOF, SERINC2, CXCL17, AHNAK2, SLC7A2, CXCL1, DYNC2H1, DNAH3, IER3, RPL27A, COXFA4L3, SLK, FAM3D, ZNF33A, TEAD1, SH3YL1, PPP4R3B, TP53BP1, EIF1AY, CLU, PDZK1IP1, ATP5PO, SSR4, FGFBP1, CNTRL, HLA-B, TUBGCP2, EHF, ARHGAP18, RGS22, DDT, RPL15, ARHGAP5, CES4A, ADGRF1, ABRACL, EI24, HNRNPU, HLA-A, PRSS23, MYL12B, PROS1, VIM, EEF1B2, RPL11, EZR, CCNO, CFAP74, DRC9, PHIP, ZKSCAN1, MUC16, PPP1R14B, RPL29, RPS7, GBP3, SON, IFI27L2, PALMD, FHAD1, DBI, MT-ATP8, MUC15, JPT2, TPT1, LY6D, CCDC81, MUC5B, ATF7IP, RPS10, IKZF2, TXNDC17, IFT80, CDC42EP5, ITGB8, TXN, PRP4K, COX5A, ATXN7L3B, KIF2A, EPAS1, GAPDH, FOXP1, SLC6A14, PHPT1, RPS4X, SAMHD1, FMN1, SETX, RPL19, SLFN13, MT-ND3, MEIS2, HSPD1, IK, UQCRH, FAM227A, S100A8, SEPTIN2, MT-ND5, CXCL2, FMO3, SERPINB3, CD164, S100A10, LRRC23, CEP126, KIAA1217, DZIP3, CFLAR, SAXO2, BTG1, STK33, RPL35A, S100P, GDF15, CDHR3, SAA1, CST6, SCAF11, FABP5, POLR2L, GAPVD1, EIF4G3, S100A13, EXPH5, ANK3, LY75, RPL30, PRDX5, ATP5MC3, AK9, CCDC146, YWHAE, ARGLU1, CAPN13, GNG10, SERBP1, COL28A1, PCSK1N, RPS13, SPINT2, SFN, CCDC17, GLIS3, MYL6, IFI27, PIH1D2, CKB, CXCL3, SYTL2, ERICH3, CD63, LGALS3BP, MNS1, RPL18, RPL12, MDM2, ANKUB1, TM4SF1, CYP4B1, ECT2L, HSPA1B, TTLL10, BPIFA1, TIPE1, DNAI3, DST, ALCAM, IGFBP3, TRIP12, SMIM14, SPAG17, SPATA6, MUC1, SOD2, HINT1, CD74, FZD6, CEBPD, KIF21A, EFCAB10, NWD1, RPS17, BPIFB1, VPS13C, ATP6V0B, SMARCA5, DNAH6, FAU, AK7, TGM2, TOP2B, SDC1, PHLDA2, TUBB, EPPK1

Column: jciinsight-9-180198-s204.xlsx-2v2_ttest_new-protein
Genes (64): PGD, NDUFAF4, TALDO1, TXN, PRDX1, GCLC, CABYR, GSTM3, NR2F6, HTATIP2, LDHA, NDUFAF3, PIK3CA, TRIM16, SQSTM1, GAPDH, G6PD, MAFG, CBR1, GPX4, AKR1B10, CDKN2A, ALDH3A1, HMOX1, NFE2L2, SHMT2, TKT, NQO1, CUL3, FECH, GSR, SRXN1, AKR1B1, PSAT1, PIR, UGDH, ZNF746, NAMPT, DHFR, EPHX1, ABCB6, BLVRB, ME1, GSTA4, EGFR, TXNRD1, UCHL1, TP73, MAP1B, CBR3, MGST1, BAG2, CYP4F11, ALDH3A2, DNAJB4, KEAP1, PTGR1, CES1, MYC, GCLM, AKR1C2, MAP2, IDH1, SLC7A11
